Paper: PMC1896011
Source: Rummagene, which extracts columns of genes from supplementary tables. Genes are given as human symbols even where the study used another organism, and not in the table's order.

Column: gb-2007-8-4-r58-S2.doc-0-GENE
Caption: for all genes that pass the fold change and specificity filters. Additional data file **2**  Additional data file 2Shown is the validation of microarray data by RT-PCR  Click here for file
Genes (14): GMNN, NEUROG1, DENND10, PNKP, SFRP1, CDC6, RAB31, MAP3K3, LENG9, NOLC1, EIF4EBP2, IGFBP5, MSH2, CCNE1
